Source: Rummagene, which extracts columns of genes from supplementary tables. Genes are given as human symbols even where the study used another organism, and not in the table's order.

Genes (45): IL18R1 MAP3K8 HMGXB4 TRAF3IP3 LITAF ITGA4 ANXA11 NDFIP1 CIITA TNFSF15 TAP2 ZFP36L1 RNASET2 PRKCB IL26 OSM NFKBIZ DAP ZMIZ1 CD40 EDN3 TNFRSF9 PIM3 SOCS1 P4HA2 CARD9 TNFRSF14 SMURF1 FADS1 HHEX INSL6 AIF1 UBA7 BIN1 TENT4B ERAP2 DR1 GOLPH3L GSDMB INPP5D CREM ETS2 HLA-DMA PTGER4 TUFM
Column: 41586_2026_11173_MOESM3_ESM.xlsx-Table_S14-Unnamed_4

Genes (124): SESN1 CAMK2G UBAC2 ZNF362 TOM1 CD69 ME2 IKZF3 IGLL5 BACH2 MPST SLC20A2 CUL1 TBCD HORMAD1 GOLPH3L ZMIZ1 SBK1 KIF11 ZNF420 SLC68A1 ANKRD55 CLEC2D SMURF1 GPR183 NDFIP1 PDGFB AMZ1 MAP3K8 STIM2 PWP2 UBE2L3 TUFM NPIPB7 PTPRJ SDF4 IL6ST DNMT3A IRF2BP2 TNNI2 TSPAN14 CISD1 HMGXB4 HHEX NEU4 ATG16L1 ORMDL3 ITGB8 MAX TMEM229B SMIM19 OSM NFKBIE SH2B1 SETBP1 ST18 TMEM258 INPP5D SCAMP3 GNAS WWP2 FOSL2 NFKBIZ ARMC2 APEH TRAPPC10 PPP1R14B CEBPB ITGAL P4HA2 MTMR3 PLEKHH1 ETS2 ICOSLG GSDMB PRXL2B TNFRSF14 ZNF831 ZBTB38 ZC3H4 TNFSF15 DGKE ITGA4 TRRAP FOXO3 LHPP MTFP1 LRR1 GNA12 ATP2A1 SUMO4 BATF3 PTK2B FADS1 ABO VCL LNPEP TRAF3IP3 RGS14 PRKCB IL18R1 ADAM15 SMARCB1 KIR2DL4 PPP5C SLC25A39 NSL1 LSP1 GATD3 IPMK PIM3 ATP23 ZNF568 PRR33 TTC33 TNFSF8 TNFRSF9 CARD9 SMAD3 MAPK9 ERAP2 GIGYF1 CTSD HS3ST3B1
Column: 41586_2026_11173_MOESM3_ESM.xlsx-Table_S15-Supp_Table_15_Multi-variable_SuSiE_fine-mapping_results_for_IBD_GWAS_with_TenK10K_eQTL_and_caQTL

Genes (85): ZC3H8 ZNF384 ZNF165 HOMEZ SRSF3 ZNF512B ZFP37 ZNF223 IKZF1 ZNF221 SREBF1 HOXA3 MIER1 ZNF114 MLLT1 CCAR2 ZNF121 TF RBM22 RFX1 STAT1 TFAP4 ZXDC ZNF766 ZNF436 PRDM1 XBP1 MCM2 E2F1 HNF4G ZBTB8A ELK3 GTF2A2 SMAD1 GLIS1 FOSB RFX5 ZNF317 SSRP1 IKZF3 ZNF597 ZBTB9 ZFP69B HMGXB3 ZSCAN31 SCRT2 ZIC2 ZHX2 SPI1 CDC5L IKZF2 ZBTB26 ZNF234 CREM TFE3 NR0B2 SP4 HMBOX1 TFDP2 ZNF596 ZNF367 TBX21 ZNF530 TRIM24 ZBTB12 IRF9 BCL6B NR1H2 IRF2 KAT8 BATF ZC3H4 NR5A1 GATA3 PAX5 ZKSCAN5 CUX1 MNX1 LIN54 ZNF449 MED1 NFXL1 ZNF740 ZNF462 CTCFL
Column: 41586_2026_11173_MOESM3_ESM.xlsx-Table_S16-Supp_Table_16_TF-target_pairs_inferred_by_GLUE_in_CD14_Mono

Genes (507): APC RNF225 HACD3 IMMP1L ESR2 PPP1R1C DTL PHF14 SLC38A1 SMPD3 ZNF710 GFRA2 ANKMY2 IKZF3 CD2AP SEL1L3 ARHGEF28 MDM2 LAP3 CCDC146 TXNDC16 DUSP6 CCND3 KIAA1958 ABCC5 ZNF367 ROCK2 GLCCI1 HILPDA PPP1R42 CXCL8 FBXW8 TPH2 CFAP20 HNRNPU ZEB1 SP140 BIRC3 IFITM1 JUP CWC27 APOL6 STAT1 KIF14 AMD1 FLNB TLE1 CSNK1G1 ZFHX4 ADGRA3 CTDSPL CPPED1 ASAP3 POT1 SRSF7 GPR42 LBH KCNE1 MT2A PIGX DDIT4 RPS5 PLAC8 RFX4 DUSP2 HSPA5 KIFC3 CREM MB21D2 IFIH1 EPB41L5 NCAM1 OASL CD79A PTPN9 PTPRJ ACAT2 FTH1 LRRC28 ZDBF2 MGLL UBE2QL1 DNAJC25 STMN2 RSU1 SLC25A36 NEDD4 TRIM16 IFIT3 ARHGEF12 MAGI2 CUEDC1 ARHGAP25 SRGAP3 PLEKHG1 PDK4 STAM NOP58 HSPH1 HERC5 TMEM116 APOE CXCL2 ADAM28 NECTIN2 NIPAL2 DEPTOR TEX14 LYZ DAB2IP BRMS1L STON2 PIM1 IKZF1 SUSD1 GNL2 PSME2 TFRC ABCA1 IFI6 GMPR ZIC2 LMNA FAM151B MYLIP DIPK2A REPS1 PRPF40B DIAPH3 GATA2 HEG1 IGFBP7 DCAF4 RUNX3 CREB1 ANXA1 ST7 H1-2 POLR1F CFAP20DC NOP2 MTBP DNAJC27 RSAD2 PRDM1 DAND5 ASAP1 AFF3 CCDC7 YWHAZ ADARB1 SLC25A25 IFITM3 XNDC1N TCTN3 SAMD4A PDIA3 PLEKHG2 ALKBH8 TRIB1 DENND2B MTMR8 OAS2 ARHGAP18 IARS1 HAMP PDE8A ZFP14 CALR EIF2AK2 FBXO43 PARP15 ZCCHC2 FMNL2 TUBB6 MED29 KIFBP AK9 PHTF2 ABCA3 USP6NL GUCA2A ABCD3 TULP2 PRKCG C1orf21 EREG TIMP1 TYW2 PPM1L THSD8 GALM RUFY4 H2BC15 PEX7 PAG1 ZBTB8A SOD2 AHRR AGPAT4 HLA-DQB1 ATP8A1 SUMF1 IFIT1 HES4 AP1S3 LGALS2 HLA-DRA UMAD1 SAMD3 SAMD9L VPS37B MCTP2 FAM13A NAT2 SMAD6 IFI30 TMEM131L BMPR1A TMTC1 TMX4 VRK2 CYCS TSPOAP1 SCRN1 TMEM156 RPS2 APOC1 WDR31 CDIN1 RASGRP1 MEIS1 MAP3K13 MTHFD1L TNFSF10 PHLPP1 SLC26A4 GMCL1 PHLDA2 IER3 EPS8 OSBPL8 TANC1 COA1 SLC10A7 SLC25A19 VAMP5 KIT MYO6 MS4A7 FGD6 MS4A1 BCL2L11 CITED2 LYRM4 RIGI NOL4L TRMT11 PALD1 KPNA2 HIPK1 LY6E SIGLEC1 KLRK1 STARD9 TP53BP1 SMAD3 CEP85L CACNB4 TAF9 DDX60 PGAP1 CIDEC TUBA1C ARHGEF18 METTL25 CLIC4 SAMD9 EHD1 ISG20 HLA-DPB1 SYTL2 MSL2 ZHX3 HAVCR2 CMPK2 SPEN RLF MNAT1 UGGT2 TRIM37 HLA-DMA SH3RF1 SRGAP1 RGS12 MMP16 KIF13A LYPD6B ARIH1 ZFAT GTF2B DNAJA1 TJP2 TBC1D8 CTCFL SAT1 PC CUL1 NCALD ARHGAP5 ZDHHC14 ZNF235 ARMC12 IL4I1 ITK ZFYVE28 LNX2 PPCDC SINHCAF RAP1GAP2 CAMK2D MARCKSL1 HEXA CCL5 G0S2 ADCY9 DUSP10 AFG1L MAPKBP1 DTNBP1 RNF139 ST18 USP18 PLCL1 HLCS S100A8 CIPC ZNF831 GCLM ALS2 GAS2L3 SLFN12L TUBA1A PTPRM SQLE BMPER H2BC5 TVP23C ZHX2 NSUN6 SP4 CLU USP36 CRIP1 BCL11B HK2 MVB12B LEKR1 CMTM4 BTBD3 PHF10 ARHGAP42 BARD1 S100A9 EEPD1 SLIT2 ZNF165 CDR2 MIMS1 TTC39B KSR1 HLA-DQA2 MXI1 RHOC DAPK1 SESN2 IRF1 MBOAT4 RALGAPA1 KCNK9 PPM1N GRAP2 PCDH9 NCOA3 MED27 MSR1 ZNF791 RAPH1 PRKCH PNPT1 TOX TMCO4 NFKBIA UHRF2 RAB28 AKAP7 CDC45 TUBA1B WDR74 AIG1 SOX4 PARP14 RTN2 MX1 LRCH3 PRSS23 ARHGAP22 JARID2 SERPINB9 DCAF10 MEGF9 STS EPB41 JAK2 IQCB1 WDR27 TDRD9 PAX5 ISG15 TXNIP HSPB1 XYLT1 ADGRF3 RNF19A INTS2 COLEC12 CSTF2 CD247 TBC1D9 MTA3 ST3GAL6 CROCC PTCH2 SLC39A11 AP3M2 PIGU MIPEP IER5L NCKAP1 DPY19L1 SLC4A8 PREPL KLRC3 RIPOR2 FCRL2 S100A10 GAB2 MX2 GOLIM4 LIF ID2 APOBEC3A DNAJC1 PPP1R9A SDE2 S100A12 ADAM17 NAV1 HLA-DPA1 CD74 TMEM140 FCMR TNFAIP3 GBP1 IFI44L TEX2 NEDD1 LUZP1 FHIP1A DEPDC4 PCCA HERC6 FCER2 CLSPN PPP1R16B CYB5D2 THADA HSP90B1 OAS3 JUN PITPNC1 NFKBIZ TFDP2 POM121C VIM ZNF503 HIVEP1 CCL3 YES1 NUFIP1 TSC22D2 ZC3HAV1 RAB30 DNAJC24 SYNDIG1L MGST1 MNX1 HEATR1 KDM5B ZBTB7C MAP4K4 IFI44 IKZF2 ESYT2 PTPN22 PPARGC1B FOSL1
Column: 41586_2026_11173_MOESM3_ESM.xlsx-Table_S16-Unnamed_1

Paper: PMC13754598
